Paper: PMC13802291
Gene lists read by software from the paper's tables and supplementary files (Rummagene). Names were converted to human gene symbols, whatever the organism studied; row order is not kept.

Column: v1.xml-Table_4-Anchor_Gene
Genes (5): NLRP3, RELA, CACNA2D2, CACNA2D1, STAT3
